Gene lists read by software from the paper's tables and supplementary files (Rummagene). Names were converted to human gene symbols, whatever the organism studied; row order is not kept.

Genes (50): ABCG2, ABHD8, ACVR2B, AP2B1, ARF3, ASXL1, ATP13A1, BRI3BP, C11orf58, C3, CCT6A, CDC42, CEP170B, CTDSP2, DCAF7, DNAJA1, DRG2, FXR1, GNG7, HDAC6, HEXA, HS1BP3, IGF2BP1, ILRUN, INTS10, MCM5, PARD6B, PAWR, PPP3R1, PUSL1, RAN, RHBDD2, RPL22, RRM2, RUMY4, SHBG, SLC11A2, SLC4A1AP, SMAD3, SPG7, STIM1, TMEM109, TMEM14B, TMEM222, TNFAIP1, TRIM65, UBE2J2, UBFD1, USF2, VTN
Column: mmc2.xlsx-S1A-gene

Genes (38): AARS1, ACVR2B, ALDH6A1, B4GALT3, C3, CDC14B, CEACAM16, COX20, DCTN2, EIF3F, EML4, FSCN1, GCHFR, GLYCTK, HPRT1, INTS10, MCM5, MGAT4B, MRPL3, MTHFD2, MXRA7, NDUFB3, OBSL1, PAWR, PSME2, RHBDD2, SHMT1, SLC2A2, SLC30A4, SREBF2, STIM1, TNIP1, UBE2J2, UBE2S, USF2, VIL1, VTN, ZNF511
Column: mmc2.xlsx-S1B-gene

Paper: PMC13689517
